Gene lists read by software from the paper's tables and supplementary files (Rummagene). Names were converted to human gene symbols, whatever the organism studied; row order is not kept.

Genes (20): ADGRB2, CAMKK1, CHMP4A, CIT, EGFL6, FICD, FOLR2, GPC6, IGFBP4, LCN6, LYST, MEAF6, MUCL1, NCAN, SHISA5, SPP2, ST6GAL1, TCHH, TUSC2, TYRP1
Column: v1.xml-Table_2-gene_symbol

Paper: PMC4213861
